Paper: PMC8987357
Gene lists read by software from the paper's tables and supplementary files (Rummagene). Names were converted to human gene symbols, whatever the organism studied; row order is not kept.

Column: fcell-10-853596.nxml--Description
Caption: between SLC2A1 and immunofiltration cells marker genes in various immunofiltration cells. As shown in **Table 2**  Correlation analysis between SLC2A1 and immune cell marker gene in TIMER, GEPIA, and TCGA databasePurityrhoB cellMS4A1CD79ACD8 + T CellCD8BIL2RATfhCXCR5ICOSTh1CCR1CCR5Th2CCR8HAVCR1Th17IL23RCCR6TregNT5EIL7RT cell exhaustionCTLA4LAG3M1 MacrophageIRF5PTGS2M2 MacrophageMRC1CD209TAMCD86CD68MonocyteCD33ITGAXNatural killer cellKIR3DL1CD7NeutrophilCD55ITGAMDendritic cellTHBDNRP1
Genes (31): IRF5, ITGAX, CD7, CXCR5, NT5E, HAVCR1, IL23R, CCR8, CCR6, CD33, MS4A1, CD8B, CCR5, CD55, PTGS2, ICOS, CD209, THBD, CD68, CD79A, KIR3DL1, CD86, CTLA4, IL7R, IL2RA, LAG3, STIM1, MRC1, ITGAM, NRP1, CCR1
